Gene lists read by software from the paper's tables and supplementary files (Rummagene). Names were converted to human gene symbols, whatever the organism studied; row order is not kept.

Genes (6): MMP1 NOD2 TNFRSF11A IL1RN TNFRSF11B IL10
Column: main.nxml--Gene
Caption: The SNPs studied were also verified on NCBI dbSNP websites and are listed in **Table 1**  SNPs investigated in RRR during this study, their gene, chromosomal location and ancestral alleleTNF-αIL10IL1RNTNFRSF11BTNFRSF11ANOD2MMP1

Paper: PMC7042620
